Source: Rummagene, which extracts columns of genes from supplementary tables. Genes are given as human symbols even where the study used another organism, and not in the table's order.

Genes (332): AAR2, AASS, AATF, ABCC1, ACAD9, ACADM, ACSL3, ADAM9, ADAMTS1, AGPS, AKAP8, AKAP8L, AKAP9, ALG11, ALG5, ALG8, ANO6, AP2A2, AP2M1, AP3B1, ARF6, ARL6IP6, ATE1, ATP13A3, ATP1B1, ATP5MG, ATP6AP1, ATP6V1A, BAG5, BCKDK, BCS1L, BRD2, BRD4, BZW2, C1orf50, CCDC86, CDK5RAP2, CENPF, CEP112, CEP135, CEP250, CEP350, CEP43, CEP68, CHMP2A, CHPF, CHPF2, CISD3, CIT, CLCC1, CLIP4, CNTRL, COL6A1, COLGALT1, COMT, COQ8B, CRTC3, CSDE1, CSNK2A2, CSNK2B, CUL2, CWC27, CYB5B, CYB5R3, DCAF7, DCAKD, DCTPP1, DDX10, DDX21, DNAJC11, DNAJC19, DNMT1, DPH5, DPY19L1, ECSIT, EDEM3, EIF4E2, EIF4H, ELOB, ELOC, EMC1, ERC1, ERGIC1, ERLEC1, ERMP1, ERO1B, ERP44, ETFA, EXOSC2, EXOSC3, EXOSC5, EXOSC8, F2RL1, FAM162A, FAM8A1, FAR2, FASTKD5, FBLN5, FBN1, FBN2, FBXL12, FKBP10, FKBP15, FKBP7, FOXRED2, FYCO1, G3BP1, G3BP2, GCC1, GCC2, GDF15, GFER, GGCX, GGH, GHITM, GIGYF2, GLA, GNB1, GNG5, GOLGA2, GOLGA3, GOLGA7, GOLGB1, GORASP1, GPAA1, GPX1, GRIPAP1, GRPEL1, GTF2F2, HDAC2, HEATR3, HECTD1, HMOX1, HOOK1, HS2ST1, HS6ST2, HSBP1, HYOU1, IDE, IL17RA, IMPDH2, INHBE, INTS4, ITGB1, JAKMIP1, LARP1, LARP4B, LARP7, LMAN2, LOX, MAP7D1, MARK1, MARK2, MARK3, MAT2B, MDN1, MEPCE, MFGE8, MIB1, MIPOL1, MOGS, MOV10, MPHOSPH10, MRPS2, MRPS25, MRPS27, MRPS5, MTARC1, MTCH1, MYCBP2, NARS2, NAT14, NDFIP2, NDUFAF1, NDUFAF2, NDUFB9, NEK9, NEU1, NGDN, NGLY1, NHERF1, NIN, NINL, NLRX1, NOL10, NPC2, NPTX1, NSD2, NUP210, NUP214, NUP54, NUP58, NUP62, NUP88, NUP98, NUTF2, OS9, PABPC1, PABPC4, PCNT, PCSK6, PDE4DIP, PDZD11, PIGO, PIGS, PITRM1, PKP2, PLAT, PLD3, PLEKHA5, PLEKHF2, PLOD2, PMPCA, PMPCB, POFUT1, POGLUT2, POGLUT3, POLA1, POLA2, POR, PPIL3, PPT1, PRIM1, PRIM2, PRKACA, PRKAR2A, PRKAR2B, PRRC2B, PSMD8, PTBP2, PTGES2, PUSL1, PVR, QSOX2, RAB10, RAB14, RAB18, RAB1A, RAB2A, RAB5C, RAB7A, RAB8A, RAE1, RALA, RAP1GDS1, RBM28, RBM41, RBX1, RDX, REEP5, REEP6, RETREG3, RHOA, RIPK1, RNF41, RPL36, RRP9, RTN4, SAAL1, SBNO1, SCAP, SCARB1, SCCPDH, SDF2, SELENOS, SEPSECS, SIGMAR1, SIL1, SIRT5, SLC25A21, SLC27A2, SLC30A6, SLC30A7, SLC30A9, SLC44A2, SLU7, SMOC1, SNIP1, SPART, SRP19, SRP54, SRP72, STC2, STOM, STOML2, SUN2, TAPT1, TARS2, TBCA, TBK1, TBKBP1, TCF12, THTPA, TIMM10, TIMM10B, TIMM29, TIMM8B, TIMM9, TLE1, TLE3, TLE5, TM2D3, TMED5, TMEM39B, TMEM97, TOMM70, TOR1A, TOR1AIP1, TRIM59, TRMT1, TSLIG3A, TUBGCP2, TUBGCP3, TYSND1, UBAP2, UBAP2L, UBXN8, UGGT2, UPF1, USP13, USP54, VPS11, VPS39, WASHC4, WFS1, YIF1A, ZC3H18, ZC3H7A, ZDHHC5, ZNF318, ZNF503, ZYG11B
Column: LSA-2020-00904_TableS3.xlsx-SARS-CoV-2_interactions-Human_gene

Genes (146): ACO1, ACTN1, AIP, AKT1, ALB, ANGPT2, AR, ATF2, ATF3, ATF6, BAX, BHMT2, CALR, CASP3, CCN2, CCNB1, CCND1, CCR5, CD44, CD81, CDK2, CDK4, CDKN1A, CDKN2A, CHEK1, CHUK, COL1A1, CREB1, CREM, CSNK2A1, CTNNB1, CYP7B1, DBI, DDB1, DDB2, DNAJB1, DNMT1, DNMT3A, E2F1, EEF2, ELK1, ERCC2, ERCC3, ERN1, FADD, FANCD2, FAS, FASLG, FETUB, FGB, FLT4, FOS, FOXM1, GAPDH, GSK3B, GTF2B, HDAC1, HDAC2, HIF1A, HMOX1, HNF4A, HSP90B1, HSPA1A, HSPA5, ID1, IFNA1, IGF1R, IGFBP3, IL10, IL18, IL1B, IL2, IL5, IL6, INSL3, ISG15, JAG1, JUN, LAMTOR5, MAP2K4, MAP3K1, MAPK1, MAPK8, MAPK9, MAZ, MDM2, MIF, MMP2, MMP3, MMP9, MPDU1, MRPL41, MSH6, MT2A, MTA1, MYC, MYD88, MYOD1, NFATC2, NFKB1, NFKBIA, POLG, POLR2E, PPARG, PPP2CA, PRKAR1A, PRKAR2A, PSMA7, PSMC1, PTEN, PTGS2, PTK2, PTPN3, RAD52, RXRA, SDC4, SERPINC1, SGSM3, SKP2, SLC25A23, SMYD3, SP1, SRC, SREBF1, SRF, SRPK1, SRPK2, STAT1, STAT3, STAT5B, TERT, TGFB1, TM4SF4, TNF, TNFRSF10B, TNFRSF1A, TNFSF10, TP53, TPSB2, UGT1A9, VBP1, VEGFA, VWCE, WNT5A, XBP1, ZFP90
Column: LSA-2020-00904_TableS1.xlsx-HBV_interactions-Human_gene

Genes (452): ABITRAM, ACLY, ACP1, ACTN1, ACTN2, ACY3, AEBP1, AFDN, AGRN, AGT, AHNAK, AHSA1, AKT1, ALG13, ANKRD12, ANKRD28, APOA1, APOA2, APOB, APOE, ARAP1, ARFIP1, ARFIP2, ARHGAP32, ARHGEF28, ARHGEF6, ARNT, ASXL1, ATF6, ATF6B, AXIN1, AZGP1, B2M, BAX, BCAN, BCAR1, BCKDK, BCL2A1, BCL6, BEND5, BEND7, BIN1, C1QBP, C1orf94, C7, CADPS, CADPS2, CALCOCO2, CALR, CAMLG, CANX, CASP8, CBY1, CCDC66, CCDC86, CCHCR1, CCN2, CCNH, CD209, CD5L, CD68, CD81, CDC23, CDK2, CDK6, CDKN1A, CELSR2, CENPC, CEP120, CEP152, CEP192, CEP250, CEP57, CEP63, CEP68, CEP85, CFAP100, CFL1, CFP, CHPF, CHUK, CIDEB, CINP, CLEC4M, COL4A2, CORO1B, CRABP1, CREB3, CREBBP, CSK, CSNK2A1, CSNK2B, CTSB, DCAF6, DDX3X, DDX3Y, DDX5, DEAF1, DES, DICER1, DLAT, DNAJA3, DOCK7, DPF1, DPP7, EEF1A1, EFEMP1, EFEMP2, EGFL7, EIF1, EIF2AK2, EIF2AK3, EIF4A2, EIF4ENIF1, ELAC2, EP300, ERC1, FADD, FAM120B, FAM135A, FAS, FBF1, FBLN1, FBLN2, FBLN5, FBN1, FBN3, FBXL2, FBXL20, FES, FGG, FHL2, FIGNL1, FKBP7, FKBP8, FLAD1, FMNL1, FN1, FRMPD4, FRS3, FTH1, FUCA2, FUNDC2, FXYD6, FYN, GAA, GAB1, GAPDH, GBP2, GFAP, GIN1, GLRX3, GLYR1, GNB2, GOLGA2, GON4L, GPS2, GRB2, GRN, GSK3A, GSK3B, H2BC26, H4C16, HACD3, HAO1, HCK, HIVEP2, HLA-A, HLA-E, HNRNPA1, HNRNPK, HOMER3, HOXD8, HSP90AA1, HSPA5, HSPD1, IGLL1, IKBKE, INF2, INO80E, IPO4, IPO5, IRF3, ISLR, ITGAL, ITGB1, ITGB4, JAG2, JAK1, JAK2, JUN, KANSL2, KHDRBS1, KIAA1549, KIF17, KIF7, KPNA1, KRAS, KRT18, KRT19, KRT8, L3MBTL3, LAMA5, LAMB2, LAMC3, LCK, LDB1, LIMS2, LMNB1, LPXN, LRRC7, LRRCC1, LRRTM1, LTBP4, LTBR, LTF, LYN, LZTR1, LZTS2, MAGED1, MAPK12, MAPK7, MAVS, MBP, MCL1, MEGF6, MEGF8, MGP, MLXIP, MMRN2, MOB1A, MORC4, MORF4L1, MPDU1, MS4A6A, MSANTD3, MT-CO2, MT-CO3, MT2A, MVP, MYD88, NAP1L1, NAP1L2, NCAN, NDC80, NDRG1, NDUFV3, NEFL, NEFM, NELL1, NELL2, NEXMIF, NFE2, NID1, NID2, NOTCH1, NPM1, NR4A1, NUCB1, NUCLEOLIN, NUP214, NUP62, OAS1, OBSCN, OS9, PABPN1, PAK4, PARP4, PARVG, PCNX4, PCYT2, PDE4DIP, PDLIM5, PDPK1, PFDN2, PFDN5, PFN1, PI4KA, PICK1, PIK3CB, PIK3R1, PITX1, PKM, PKN2, PKNOX1, PLEKHG4, PLSCR1, PML, PMVK, PNPLA8, POU3F2, PPARA, PPIB, PPP1R13L, PPP4R3B, PRKACA, PRM1, PRMT1, PRMT5, PRRC1, PSMA6, PSMB4, PSMB8, PSMB9, PSME3, PTBP2, PTMA, PTPA, PTPRN2, RAB14, RAB5A, RABEP1, RAF1, RAI14, RASAL2, RBM4, RBP4, RCN3, RINT1, RIPOR1, RNF31, ROGDI, RPL18A, RRBP1, RSF1, RSPH3, RTN3, RUSC2, RXRA, SBF1, SCARB1, SDC2, SDCCAG8, SECISBP2, SERPINC1, SERPINF2, SERPING1, SERTAD1, SESTD1, SETD2, SF3B2, SFRP4, SHARPIN, SHFL, SIAH1, SLC10A7, SLC22A7, SLC31A2, SLF2, SLIT1, SLIT2, SLIT3, SMAD3, SMURF2, SMYD3, SNRPD1, SNX4, SORBS2, SORBS3, SP110, SPICE1, SPOCK3, SPON1, SRC, SRCAP, SRPX2, SRRT, SSB, SSR4, SSX2IP, ST3GAL1, STAB1, STAT1, STAT3, STRBP, SVEP1, SYNE1, SYNPO2, TACSTD2, TAF1, TAF11, TAF9, TASOR2, TATDN1, TBC1D20, TBC1D2B, TBK1, TBP, TBXAS1, TF, TGFB1I1, TGFBR1, THAP1, THBS1, TICAM1, TLR2, TMEM63B, TMF1, TMSB4X, TNF, TNFRSF1A, TNXB, TP53, TP53BP2, TP73, TRADD, TRAF2, TRAF3IP3, TRIM23, TRIM27, TRIO, TRIOBP, TRIP11, TSN, TSPOAP1, TTC4, TUBB4B, TUT1, TXNDC11, UBA3, UBASH3A, UBQLN1, UBQLN4, USHBP1, USP19, UXT, VAPA, VAPB, VCAN, VIM, VPS35, VPS52, VPS9D1, VTN, VWF, XAB2, XRN2, YWHAB, YWHAE, YWHAZ, YY1, YY1AP1, ZBTB1, ZCCHC7, ZG16, ZHX3, ZMYM2, ZNF281, ZNF410, ZNF646, ZNF83, ZZZ3
Column: LSA-2020-00904_TableS1.xlsx-HCV_interactions-Human_gene

Genes (1964): AAK1, AAMP, ABCA1, ABCB6, ABCB7, ABCC1, ABCC4, ABCD1, ABCD3, ABCE1, ABHD10, ABHD12, ABHD16A, ABL1, ABL2, ABLIM1, ABLIM3, ACBD3, ACIN1, ACOT9, ACSL3, ACSL4, ACTA2, ACTB, ACTC1, ACTG1, ACTL6A, ACTR1A, ACTR1B, ACTR2, ACTR3, ACTR8, ADAM10, ADAM9, ADCY6, ADGRA2, ADGRG1, ADH5, ADNP, AFG3L2, AGAP1, AGK, AGRN, AGT, AHNAK, AIDA, AIFM1, AIMP2, AIRE, AK3, AKAP10, AKAP8, AKAP8L, AKT2, ALDH1A3, ALG1, ALK, ALPL, AMFR, ANAPC2, ANKRD13A, ANKRD17, ANO10, ANO6, ANO8, ANXA1, ANXA2, ANXA3, AP1M1, AP1M2, AP2A1, AP2A2, AP2B1, AP2M1, AP2S1, AP3B1, AP3D1, AP5S1, APAF1, APC, APCS, APH1A, APMAP, APOB, APOE, APP, AQR, AR, ARAF, AREG, ARFIP2, ARHGAP35, ARID2, ARL1, ARL6IP5, ARMCX3, ARV1, ASH2L, ASPH, ASXL2, ATAD1, ATAD3A, ATF2, ATF4, ATL3, ATP13A1, ATP13A3, ATP1A1, ATP23, ATP2A2, ATP2B1, ATP2B4, ATP2C1, ATP5F1A, ATP5F1B, ATP5F1C, ATP5ME, ATP5MG, ATP5MK, ATP5PB, ATP5PD, ATP5PF, ATP5PO, ATP6V0C, ATP6V1H, ATP9A, ATRN, ATRX, AUP1, AURKA, AURKB, AXL, B4GAT1, BAG2, BAG3, BAG6, BAIAP2, BAK1, BAP1, BATF, BAX, BAZ1A, BAZ1B, BAZ2A, BAZ2B, BCAP31, BCAS2, BCAT2, BCL2L1, BCL2L13, BCLAF1, BDKRB2, BEND7, BGN, BIN3, BIRC3, BIRC6, BIRC7, BLK, BLOC1S6, BNC2, BPTF, BRCA1, BRD4, BSCL2, BSG, BTBD1, BTBD2, BTK, BTRC, BUD31, BYSL, C1D, C1QBP, C3, C5orf15, CA8, CAD, CALR, CAMK2A, CAMK2B, CAMK2G, CAMK4, CANT1, CANX, CAPN1, CAPNS1, CARD9, CARMIL3, CASK, CASP10, CASP8, CAST, CATSPER1, CAV1, CAVIN1, CAVIN3, CBL, CBS, CBX4, CCDC110, CCDC120, CCDC124, CCHCR1, CCNA1, CCNA2, CCNB1, CCND3, CCNE1, CCNE2, CCNY, CCPG1, CCT2, CCT3, CCT4, CCT6A, CCT8, CD14, CD2AP, CD2BP2, CD44, CD47, CD63, CDC20, CDC42, CDC42BPA, CDC42BPB, CDC42EP1, CDC50A, CDC5L, CDCP1, CDH1, CDIPT, CDK1, CDK11B, CDK16, CDK2, CDK4, CDK5, CDK6, CDK7, CDK9, CDKAL1, CDKN1A, CDKN1B, CDR2L, CDS2, CDYL, CEBPA, CEBPB, CENPB, CENPC, CEP126, CEP170, CEP350, CEP44, CEP57L1, CEP70, CEPT1, CERS2, CFAP20, CFLAR, CHCHD3, CHD1, CHD3, CHD4, CHD6, CHD8, CHEK1, CHEK2, CHERP, CHLSN, CHP1, CHPF, CHRM2, CHRNA5, CHUK, CIAO2B, CITED1, CIZ1, CKAP4, CLCC1, CLIC1, CLK1, CLK2, CLK4, CLPTM1, CLU, CLUH, CMC2, CMTM1, CNIH4, CNP, CNTN6, CNTNAP1, COG6, COL17A1, COL18A1, COL27A1, COL4A2, COL6A1, COL6A2, COMT, COPA, COPB1, COPB2, COPE, COPG1, COPS6, COX15, COX20, COX4I1, COX7C, COXFA4, CPSF4, CPT1A, CREB1, CREB3, CREB3L1, CREBBP, CREM, CRIP2, CRLF2, CRNKL1, CSE1L, CSF1R, CSK, CSNK1A1, CSNK2A1, CSNK2A2, CSPG4, CSPP1, CTCF, CTSA, CTSB, CTSD, CTSL, CTSS, CTTN, CTTNBP2NL, CUL1, CUL2, CUL3, CUL5, CWC15, CYLD, DAB2, DAB2IP, DAD1, DAG1, DAXX, DAZAP2, DCAF15, DCAF6, DCTN1, DDOST, DDR1, DDX11, DDX17, DDX21, DDX24, DDX39B, DDX3X, DDX41, DDX42, DDX56, DEFA5, DERL1, DERL2, DHCR24, DHCR7, DHRS7, DHX15, DHX38, DHX8, DHX9, DIS3, DLG1, DLG3, DLG4, DLK2, DMAC2, DMAP1, DMD, DMPK, DMRT3, DMWD, DNAH2, DNAJA1, DNAJA3, DNAJB1, DNAJB11, DNAJB12, DNAJB14, DNAJB9, DNAJC11, DNAJC13, DNAJC16, DNAJC25, DNAJC3, DNAJC9, DOCK7, DPP7, DTD1, DUOX1, DUS1L, DVL1, DYNC1H1, DYNLT1, DYRK1A, E2F1, E2F2, E2F3, E2F4, E2F5, E2F6, EAF1, EBP, ECE1, ECH1, ECI2, EDEM3, EEF1A1, EEF1B2, EEF1G, EFEMP1, EFEMP2, EFTUD2, EGFR, EI24, EIF1, EIF2AK2, EIF3F, EIF3I, EIF3L, EIF4A1, EIF4A3, EIF4B, EIF4G1, EIF5, EIF6, ELANE, ELAVL1, ELF1, ELOB, ELOC, ELP1, EMC2, EMC9, EMD, EML2, ENDOD1, ENG, ENO1, EP300, EP400, EPB41L1, EPB41L3, EPHA2, EPHB2, ERBB2, ERBB3, ERBB4, ERCC6, ERG, ERGIC1, ERGIC3, ERLEC1, ERLIN1, ERLIN2, ERP44, ESYT1, ESYT2, ETF1, EXOC8, EXOSC1, EXOSC5, EXOSC7, EXTL3, EZH2, F2R, FADD, FADS1, FADS2, FAF2, FAM216A, FAM3C, FAM50B, FAM8A1, FAM90A1, FANCD2, FAR1, FARS2, FARSA, FAS, FASN, FATE1, FBLN1, FBLN2, FBN1, FBXW11, FBXW7, FCN1, FER, FGB, FGFBP1, FGFR1, FGFR2, FGFR3, FGFR4, FGR, FHL1, FHL2, FITM2, FKBP15, FKBP8, FLNA, FLNB, FLOT1, FN1, FNDC3B, FOS, FOSL2, FOXK1, FOXM1, FOXO1, FOXO3, FTH1, FTL, FUBP3, FURIN, FUS, FXYD5, FYN, FZD2, FZD6, FZD7, FZR1, GABARAP, GABPB2, GABRA2, GADD45GIP1, GALE, GALNT1, GALNT2, GALNT5, GALNT6, GAPDH, GAS6, GATAD2B, GCN1, GDAP1, GDI2, GEM, GEMIN7, GFPT1, GFUS, GGA1, GGCX, GGT7, GIPC1, GJA1, GKAP1, GLG1, GLIPR1, GLRB, GLYCTK, GLYR1, GM2A, GMCL1, GNAI2, GNB1, GNB2, GOLT1B, GOPC, GOT1, GOT2, GPAA1, GPAT4, GPC1, GPD2, GPR176, GPR87, GPRC5B, GPS2, GPX8, GRAMD1A, GRAMD2B, GREM1, GRIP1, GRK2, GRK5, GSK3A, GSK3B, GSTK1, GSTO2, GSTP1, GTF2B, GTF2I, GTF3C1, GTF3C2, GTF3C3, GTF3C4, GTF3C5, GTPBP10, GYS1, H1-0, H1-1, H1-10, H1-4, H2AC11, H2BC12, HACD3, HACL2, HADH, HADHA, HADHB, HAX1, HDAC1, HDAC2, HDAC3, HDAC4, HDAC6, HDAC7, HDAC8, HDAC9, HDGFL2, HERC2, HGS, HIF1A, HIPK2, HK1, HLA-A, HLA-B, HLA-C, HLA-DPA1, HLA-DPB1, HLA-DRA, HLA-DRB1, HLA-DRB3, HLA-DRB4, HLA-E, HLA-F, HM13, HMGA1, HMGB1, HMGN1, HMGN2, HMOX2, HNRNPA1, HNRNPA2B1, HNRNPA3, HNRNPAB, HNRNPC, HNRNPD, HNRNPDL, HNRNPF, HNRNPH1, HNRNPH3, HNRNPK, HNRNPL, HNRNPM, HNRNPR, HNRNPU, HNRNPUL2, HOXC4, HOXC9, HP1BP3, HSD17B12, HSD17B2, HSP90AA1, HSP90AB1, HSP90B1, HSPA1A, HSPA4L, HSPA5, HSPA8, HSPA9, HSPB1, HSPH1, HTRA1, HUWE1, ICAM3, ICMT, IDE, IDH3G, IFI27, IFIT1, IFITM3, IGF2R, IGFBP3, IGFBP4, IGFBP5, IK, IKBIP, IKBKB, IKBKE, IKZF3, IL16, IL18R1, IL1R1, ILF2, ILF3, ILK, IMMT, INF2, INIP, INO80, INO80B, INO80D, INSR, INTS10, INTS14, IPO5, IQGAP1, IRF1, IRF3, IRF6, IRF7, IRF9, ISCA2, ISCU, ISY1, ITCH, ITGB1, ITGB4, ITK, ITM2C, ITPK1, ITPKC, ITSN1, IWS1, JAG1, JAK1, JAK2, JDP2, JUN, JUNB, JUND, KALRN, KANK2, KAT2A, KAT2B, KAT5, KAT6B, KAT7, KBTBD4, KCMF1, KCTD12, KCTD13, KDELR3, KDM1A, KDM1B, KDM5A, KDM5C, KDR, KDSR, KEAP1, KHDRBS1, KIAA2013, KIF11, KIF20A, KLHL25, KLK5, KPNA1, KPNA2, KPNA3, KPNB1, KRR1, KRT13, KRT15, KRT16, KRT18, KRT4, KRT6A, KRT7, KRT8, KRT81, KRT83, L3MBTL2, L3MBTL3, LAD1, LAMA3, LAMA5, LAMB3, LAMTOR1, LAMTOR3, LAMTOR5, LAPTM4A, LARP1B, LARP7, LAS1L, LATS2, LBR, LCK, LCN2, LDAF1, LDHA, LGALS1, LGALS14, LGMN, LIMK1, LMNA, LMO2, LMO4, LNX1, LNX2, LOX, LPAR1, LPCAT2, LPCAT3, LPGAT1, LPXN, LRP10, LRPPRC, LRRC59, LRRC8A, LRRK2, LTAP1, LUC7L2, LYN, LYST, M6PR, MAGED1, MAGI1, MAGI2, MAGI3, MAGOH, MAIP1, MAML1, MAN1B1, MAN2B1, MAP1S, MAP2, MAP2K1, MAP2K2, MAP2K3, MAP2K6, MAP2K7, MAP3K10, MAP3K2, MAP3K4, MAP3K7, MAP4, MAP4K4, MAP4K5, MAP7, MAP7D1, MAPK1, MAPK11, MAPK14, MAPK3, MAPK6, MAPK7, MAPK8, MAPK9, MAPKAPK2, MAPKAPK3, MARCKS, MARK2, MAST2, MATK, MATR3, MAVS, MBIP, MBOAT7, MBTPS1, MCFD2, MCL1, MCM2, MCM3, MCM5, MCM7, MCM8, MDM2, MED1, MED15, MEGF6, MEGF8, MELK, MEOX2, MESD, METTL17, MFAP1, MFGE8, MGA, MGRN1, MGST1, MGST3, MICAL2, MICB, MIF, MINK1, MIS18BP1, MKNK2, MKS1, MLEC, MLST8, MMP14, MMS19, MOB4, MOGS, MORC4, MPDU1, MPDZ, MPHOSPH8, MPND, MPV17L2, MPZL1, MRFAP1L1, MRGPRF, MRPL1, MRPL11, MRPL15, MRPL24, MRPL36, MRPL37, MRPL38, MRPL39, MRPL4, MRPL40, MRPL44, MRPL47, MRPL53, MRPL58, MRPS11, MRPS12, MRPS16, MRPS23, MRPS25, MRPS27, MRPS33, MSRB1, MST1R, MT-ATP6, MT-ATP8, MT-CO1, MT-CO2, MT-CO3, MT-CYB, MT-ND1, MT-ND2, MT-ND3, MT-ND4, MT-ND5, MT-ND6, MT1F, MT2A, MTA1, MTA2, MTCH1, MTCH2, MTCL1, MTCL2, MTREX, MXRA7, MXRA8, MYC, MYCBP2, MYCN, MYG1, MYLK, MYOF, MYOZ1, NACA, NACC1, NAGK, NAP1L1, NAT14, NATD1, NCAPH, NCBP1, NCBP2, NCEH1, NCOA1, NDRG1, NDUFA13, NDUFA2, NDUFB1, NDUFB10, NDUFB11, NDUFS1, NDUFS8, NECAP2, NEDD4, NEDD4L, NEFL, NEK2, NEK6, NEK9, NELL2, NEURL1, NEURL4, NFE2L2, NFIL3, NFU1, NFX1, NGFR, NHERF1, NHERF2, NINJ1, NIPSNAP1, NKRF, NLRC3, NME1, NME2, NME6, NMI, NOL9, NOLC1, NOP2, NOP58, NOTCH1, NOTCH2, NOTCH4, NOXA1, NPLOC4, NPM1, NR1H2, NR1H4, NR2C2, NR2F1, NR3C1, NR3C2, NR4A1, NR5A1, NRAS, NRBP1, NSD2, NSD3, NSF, NT5DC1, NT5E, NTAQ1, NTRK2, NTRK3, NUMA1, NUMBL, NUP153, NUTM1, OAZ1, OAZ2, OBSCN, OCIAD1, ODAD1, OGA, OGFOD1, ORC4, OSTC, OTX1, OXSM, OXTR, P2RX5, P4HB, PABPC1, PAFAH1B1, PAK1, PAK2, PAK3, PAK4, PAK5, PAPLN, PARD6B, PARP1, PARVG, PASK, PATZ1, PAXBP1, PBRM1, PBXIP1, PCBP1, PCBP2, PCDH1, PCDH11X, PCDH18, PCDHGB5, PCGF6, PCLAF, PCLO, PCM1, PCNA, PCYOX1, PDCD10, PDGFRA, PDGFRB, PDIA3, PDIA4, PDLIM4, PDLIM7, PDZD11, PDZRN3, PDZRN4, PEF1, PELP1, PFDN5, PFKL, PFKM, PFKP, PFN2, PGR, PGRMC1, PGRMC2, PHB2, PHC2, PHC3, PHGDH, PHTF1, PI4KB, PIAS1, PIAS2, PIAS4, PIEZO1, PIGG, PIGK, PIGO, PIGS, PIGT, PIGU, PIN4, PIP4P2, PITX2, PKD2, PKM, PKN1, PLAGL1, PLAU, PLCB3, PLCG1, PLD3, PLEC, PLEKHA5, PLIN3, PLK1, PLK2, PLOD1, PLOD2, PLPP6, PLRG1, PLXNB2, PML, PMM2, PNMA2, PNN, PNPLA4, PNPLA6, POGZ, POLA1, POLDIP2, POLE3, POLR1C, POLR2E, POMP, PON2, POU2F1, POU5F1, PPARA, PPARG, PPEF1, PPIA, PPIB, PPIG, PPIH, PPIL1, PPIL3, PPL, PPM1B, PPME1, PPP1CA, PPP1R16B, PPP1R18, PPP1R9A, PPP1R9B, PPP2CA, PPP2R1A, PPP2R2A, PPP3CA, PRAF2, PRDX6, PREB, PRELP, PRIM2, PRKAA2, PRKACA, PRKACB, PRKAR1A, PRKCB, PRKCD, PRKCG, PRKCI, PRKCQ, PRKCZ, PRKD1, PRKD2, PRKDC, PRKG1, PRMT1, PRMT5, PRNP, PROM2, PRP4K, PRPF19, PRPF31, PRPF4, PRPF6, PRPF8, PRPH, PRTFDC1, PSEN2, PSMA1, PSMA2, PSMA4, PSMA5, PSMA6, PSMB1, PSMB2, PSMB4, PSMB5, PSMC1, PSMC2, PSMC3, PSMC4, PSMC5, PSMC6, PSMD1, PSMD11, PSMD12, PSMD13, PSMD14, PSMD3, PSMD4, PSMD6, PSMD7, PSMD8, PSMF1, PSTPIP1, PTDSS2, PTGES, PTGES3, PTGS1, PTGS2, PTHLH, PTK2, PTK2B, PTK7, PTMA, PTPN1, PTPN11, PTPN12, PTPN13, PTPN14, PTPN21, PTPN22, PTPN3, PTPN4, PTPN6, PTRH2, PTTG1IP, PUF60, PUM1, PUM2, PXN, PYGM, QKI, QPCTL, QSOX1, RAB10, RAB14, RAB15, RAB18, RAB32, RAB33A, RAB33B, RAB34, RAB3B, RAB3IP, RAB5C, RAB8A, RABAC1, RABL3, RAC1, RAC2, RAC3, RACGAP1, RACK1, RALY, RAN, RAP1A, RAP1GAP2, RAP2C, RARA, RARS2, RASD1, RB1, RBBP5, RBBP7, RBCK1, RBL1, RBL2, RBM25, RBM28, RBM39, RBM4, RBM8A, RBMX, RBMXL2, RBX1, RCN2, RCOR1, RDH11, RDH14, RDX, REEP5, REL, RER1, RET, RETREG2, RETREG3, RETSAT, RFC2, RFC3, RFC4, RFC5, RFT1, RFTN1, RHOA, RHOC, RHOF, RHOG, RHOH, RHOT1, RHOU, RHOV, RIF1, RING1, RIPK1, RIPK2, RIPK3, RIPOR1, RMDN3, RNF135, RNF170, RNF2, RNF20, RNF25, RNF31, RNF40, RNF5, RNFT1, RNH1, RNPEP, RNPS1, ROCK1, ROCK2, RORA, RORB, RP2, RPL10, RPL12, RPL13, RPL13A, RPL14, RPL18, RPL21, RPL23, RPL23A, RPL24, RPL26, RPL27A, RPL28, RPL3, RPL30, RPL31, RPL32, RPL34, RPL35A, RPL37A, RPL39, RPL4, RPL5, RPL6, RPL7, RPL7A, RPL9, RPLP0, RPLP2, RPN1, RPN2, RPS10, RPS11, RPS12, RPS13, RPS15, RPS16, RPS17, RPS19, RPS23, RPS24, RPS25, RPS27, RPS27L, RPS3, RPS5, RPS6, RPS6KA1, RPS6KA2, RPS6KA3, RPS6KA6, RPS6KB2, RPS7, RPS9, RPSA, RRAS, RRBP1, RRP12, RSF1, RSRC2, RTL8C, RTN4, RTP5, RUFY3, RUNX2, RUVBL1, RUVBL2, RXFP1, RXRA, RXRB, S100A13, S100A14, S100A16, S1PR3, SACM1L, SAMHD1, SAP130, SAP18, SAP30BP, SARAF, SARS2, SAT1, SAYSD1, SCAMP2, SCAMP3, SCAMP4, SCD, SCFD1, SCGB1A1, SCN9A, SCNM1, SCO1, SCRIB, SCYL1, SDC2, SEC11A, SEC22B, SEC61A1, SEC61B, SEC62, SEC63, SELENOK, SELENON, SELENOW, SERINC1, SERPINB1, SERPINB5, SERPINE2, SERPINF1, SERTAD1, SET, SETD7, SF1, SF3A1, SF3A2, SF3A3, SF3B1, SF3B2, SF3B3, SF3B6, SFI1, SFN, SFRP1, SFXN3, SGCB, SGCD, SGK1, SGK2, SGK3, SGPL1, SGTA, SH3BP4, SH3KBP1, SH3RF1, SHC1, SHCBP1, SHKBP1, SIDT2, SIK1, SIK3, SIPA1L1, SIPA1L2, SIRT6, SIVA1, SKP2, SLAIN2, SLC12A4, SLC15A4, SLC16A3, SLC16A4, SLC1A3, SLC1A5, SLC20A1, SLC22A17, SLC25A11, SLC25A12, SLC25A13, SLC25A22, SLC25A3, SLC27A1, SLC27A3, SLC27A4, SLC2A1, SLC30A1, SLC30A7, SLC30A9, SLC35A2, SLC35B1, SLC35B2, SLC35E1, SLC35F5, SLC38A10, SLC38A2, SLC3A2, SLC44A2, SLC45A3, SLC49A4, SLC4A2, SLC4A5, SLC5A3, SLC67A1, SLC6A8, SLC7A11, SLC7A5, SLC9D1, SLCO3A1, SLIRP, SLK, SLPI, SMAD1, SMAD2, SMAD3, SMAD4, SMARCA1, SMARCA2, SMARCA4, SMARCA5, SMARCB1, SMC6, SMG7, SMN1, SNAPC1, SNRNP200, SNRNP70, SNRPA, SNRPA1, SNRPB, SNRPB2, SNRPD1, SNRPD2, SNRPD3, SNTA1, SNTB2, SNW1, SNX14, SNX17, SNX19, SNX27, SNX5, SORBS1, SP1, SPARC, SPATS2, SPCS2, SPIN1, SPINDOC, SPINT1, SPNS1, SPOP, SPOUT1, SPTAN1, SPTBN1, SPTLC1, SPTLC2, SQOR, SQSTM1, SRC, SRI, SRP14, SRP19, SRP68, SRP9, SRPK1, SRPK2, SRPRA, SRPRB, SRRM2, SRRT, SRSF1, SRSF2, SRSF3, SRSF5, SRSF6, SRSF7, SSBP1, SSR3, SSR4, ST6GALNAC6, STAMBPL1, STARD13, STAU1, STEAP3, STEEP1, STIM1, STIP1, STK11, STK26, STK3, STK38, STK39, STOM, STOML2, STRN, STT3A, STT3B, STX4, STX8, SUGP2, SUMO1, SUN1, SUPT4H1, SURF4, SUZ12, SVIL, SVIP, SYK, SYNCRIP, SYNGR1, SYNGR2, SYPL1, SYT16, TADA3, TAF1, TAF15, TAF1C, TAF4, TAF6, TAF6L, TAF7, TAF9, TALDO1, TAOK1, TAOK3, TAP1, TAP2, TAPBP, TARDBP, TASOR2, TAX1BP1, TAX1BP3, TBC1D7, TBK1, TBL1X, TBL1XR1, TBL1Y, TBL2, TBP, TBXA2R, TCHP, TCIRG1, TEAD2, TEAD4, TEC, TECR, TEFM, TEK, TERT, TEX10, TFAP2A, TFAP4, TFDP1, TFDP2, TFDP3, TFPT, TFRC, TGFB1I1, TGM2, THAP11, THEM6, THOC1, THOC5, THOC6, THRA, THRAP3, THRB, TIMCC, TIMM50, TINAGL1, TIPIN, TJP1, TJP2, TK1, TLE1, TLE5, TLR10, TLR6, TLR7, TM4SF1, TM9SF1, TM9SF2, TM9SF3, TMCO1, TMED10, TMEM106C, TMEM109, TMEM115, TMEM120A, TMEM126A, TMEM158, TMEM161A, TMEM165, TMEM17, TMEM175, TMEM179B, TMEM181, TMEM184C, TMEM205, TMEM214, TMEM245, TMEM259, TMEM33, TMEM35A, TMEM38B, TMEM43, TMEM50A, TMEM79, TMEM87A, TMEM87B, TMF1, TMPO, TMPPE, TMSB10, TMX2, TMX3, TNC, TNFAIP1, TNFRSF10A, TNFRSF10B, TNFRSF10D, TNFRSF12A, TNFRSF1A, TNFSF4, TNIK, TNPO1, TNPO2, TNPO3, TNS3, TOB1, TOB2, TOP1, TOPBP1, TOR1AIP2, TOR4A, TOX4, TP53, TP63, TP73, TPP1, TPRA1, TPT1, TPX2, TRA2A, TRA2B, TRAF2, TRAF3, TRAF3IP2, TRAF4, TRAF5, TRAF6, TRAFD1, TRAM1, TRAPPC6A, TRHDE, TRIB3, TRIM11, TRIM22, TRIM24, TRIM28, TRIM32, TRIM54, TRIM72, TRIM9, TRIO, TRIP13, TRPA1, TRPM4, TRPV2, TRPV4, TRRAP, TRUB1, TSC2, TSC22D3, TSEN34, TSEN54, TSR2, TSTD2, TTC13, TTF1, TUBA1A, TUBA1B, TUBA1C, TUBA3C, TUBA4A, TUBB, TUBB2A, TUBB4A, TUBB4B, TUBG1, TUBG2, TUFM, TXN, TXNDC5, TYK2, U2AF2, UACA, UBA1, UBAC2, UBB, UBE2A, UBE2D2, UBE2I, UBE2L3, UBE2O, UBE2W, UBE3A, UBIAD1, UBL4A, UBN1, UBP1, UBQLN1, UBR2, UBR4, UBR5, UCHL5, UCK2, UFD1, UGDH, UNC119, UNC119B, UNC93B1, UPP1, UQCR11, UQCRC1, UQCRC2, USF1, USH1C, USO1, USP11, USP15, USP2, USP26, USP29, USP33, USP9X, UTRN, VAPA, VAPB, VCP, VDAC3, VDR, VEGFB, VEZT, VIM, VKORC1, VKORC1L1, VMP1, VPS11, VPS26A, VPS26B, VPS29, VPS35, VPS39, VPS4A, VPS52, VRK2, WDFY3, WDR13, WDR18, WDR20, WDR48, WDR5, WDR6, WDR77, WFS1, WLS, WNK3, WNK4, WRNIP1, WWC1, WWC2, WWP1, WWP2, XAB2, XRCC1, XRCC4, XRCC6, XRN2, YAP1, YBX1, YDJC, YES1, YIF1B, YIPF3, YIPF4, YJU2, YKT6, YLPM1, YWHAB, YY1, ZAP70, ZBTB16, ZBTB17, ZBTB20, ZBTB25, ZBTB32, ZBTB38, ZBTB42, ZBTB43, ZBTB44, ZBTB48, ZBTB9, ZC2HC1C, ZC3H18, ZCCHC8, ZER1, ZFPL1, ZFR, ZGPAT, ZHX2, ZMIZ1, ZMYM3, ZMYND10, ZMYND8, ZNF207, ZNF219, ZNF250, ZNF251, ZNF326, ZNF408, ZNF417, ZNF431, ZNF543, ZNF581, ZNF598, ZNF655, ZNF84, ZYX, ZZEF1
Column: LSA-2020-00904_TableS1.xlsx-HPV_interactions-Human_gene

Paper: PMC7893815
